Source: Rummagene, which extracts columns of genes from supplementary tables. Genes are given as human symbols even where the study used another organism, and not in the table's order.

Genes (408): ABAT ACER3 ACTB ACTG2 ACTL6A ADAT3 ADGRG6 ADNP ADPRS AHDC1 AKT3 ALDH5A1 ALKBH8 ALPK3 ALX1 ANKRD11 ANKRD17 AP1B1 ARCN1 ARID1A ARID1B ARID2 ARL14EP ARL3 ARMC5 ARV1 ARX ASNS ASPH ASXL2 ASXL3 ATN1 ATP1A2 ATP2B3 ATP6V1A ATP6V1B2 ATP6V1E1 AUTS2 B3GALT6 BCL11A BGN BLTP1 BMP2 BPTF BRAT1 BRPF1 BRWD3 C12orf57 CACNA1A CAMK2A CAMK2B CCDC47 CCDC88A CCND2 CD55 CD59 CDC42 CDC45 CDC6 CDH1 CDK10 CDK13 CDT1 CEP120 CEP55 CEP78 CHAMP1 CHD2 CHD3 CHD4 CHD7 CHD8 CIC CIT CLCN4 CLP1 CLPP CLTC CLTCL1 CNKSR2 CNNM2 COA8 COG4 COL27A1 COL2A1 COPA COQ2 COX7B CRADD CRPPA CTNND1 CUX2 CWC27 DACT1 DARS1 DCAF17 DCX DDR2 DDX59 DEAF1 DHFR DHX30 DNAH9 DNAJC12 DNMBP DNMT3A DOCK6 DVL1 DYNC1H1 DYNC2I2 DYRK1A EBF3 EIF2AK1 EIF2AK2 ELMO2 ELOVL4 ELOVL5 ENPP1 EOGT EPG5 ERAL1 EZH2 FAM111A FAM111B FAM149B1 FAT4 FBXL4 FBXO11 FGD1 FLNA FLNB FOXJ1 FOXP1 FOXP2 FXYD2 GATA2 GATAD2B GET3 GLI2 GMNN GMPPA GNB1 GNB5 GPAA1 GPC3 GPT2 GRIN1 GRIN2A GRIN2B GRIN2D GZF1 H1-4 HARS2 HCN1 HERC1 HERC2 HIVEP2 HNF1B HNRNPK HOXB1 HPSE2 HSD17B10 HSD17B4 IKBKG IQSEC2 ISCA2 KAT6A KAT6B KCNA2 KCNA4 KCNH1 KCNJ10 KCNJ16 KCNK9 KCNT2 KCTD17 KDM5C KIF7 KLHL24 KMT2A KMT2B KMT5B LAMA2 LAMA5 LARP7 LARS2 LMAN2L LRIG2 LRP2 LRPAP1 MAB21L2 MAGEL2 MAP3K7 MARS2 MDM2 MECR MED12 MED13L MEF2C MEIS2 MEOX1 MFF MFSD2A MMUT MN1 MPDZ MTOR MYT1L NAA10 NAA15 NACC1 NALCN NARS2 NCOR2 NDNF NDUFA6 NDUFAF8 NDUFS6 NECAP1 NFIA NGF NKX6-2 NOTCH2NLC NOTCH3 NPPC NR2F1 NR5A1 NRROS NSD1 NSDHL NTRK1 OFD1 ORC1 ORC4 ORC6 OXR1 PACS1 PACS2 PAFAH1B1 PAK1 PCDH19 PCGF2 PDGFRB PEPD PEX5 PGAP1 PGAP2 PGAP3 PHF8 PHGDH PHIP PIEZO1 PIEZO2 PIGA PIGB PIGC PIGG PIGH PIGK PIGL PIGM PIGN PIGO PIGP PIGQ PIGS PIGT PIGV PIGW PIGY PIK3CA PIK3R2 PLCG2 PMP2 PMPCA PNP POC1A POGZ POLR1A PPM1D PPP2CA PPP2R1A PPP2R5D PRDM12 PRDM16 PREPL PRKAR1A PRMT7 PRUNE1 PSMD12 PTRH2 PUM1 PURA PUS3 RAC3 RBM10 RERE ROGDI RORA RSPRY1 RTTN RUSC2 RXYLT1 SAMHD1 SCAPER SCN11A SCN2A SCN8A SCN9A SERAC1 SETBP1 SETD1A SETD5 SH3TC2 SHANK2 SHANK3 SHH SIK1 SKI SLC13A5 SLC17A5 SLC1A4 SLC25A24 SLC45A1 SLC5A1 SMAD3 SMARCA4 SMARCB1 SMARCC2 SMG9 SMS SON SOX11 SOX2 SOX3 SOX4 SOX6 SPEG SPRTN SPTBN2 SRCAP ST3GAL5 STIL STRA6 STXBP1 SUCLA2 SUCLG1 SUFU SUMF1 SYN1 SYT1 SZT2 TAF1 TAF6 TBC1D24 TBCE TBCK TBX4 TCOF1 TCTN3 TGDS TGFB3 THOC2 TINF2 TMCO1 TMEM126B TMEM231 TMEM94 TNIK TRAK1 TRIO TRIP12 TRIP4 TRMT1 TRNT1 TRPM6 TRPM7 TSEN15 TTC19 TUBA1A TUBB2B TUBGCP2 TUFM TXNL4A UBE3A UBE3B UNC45A UNC80 UROC1 USP7 USP9X VAC14 VPS13B VRK1 WAC WDR26 WDR73 WDR81 WWOX YARS1 YY1 ZC4H2 ZDHHC9 ZIC1 ZMYND11 ZNF148 ZNF711 ZSWIM6
Column: AJMG-185-1039-s001.xlsx-adopted_genes-KANSL1
Caption: Appendix S1: Excel file 1, List of genes with a website and adopted genes  Click here for additional data file

Genes (206): ABAT ACER3 ACTL6A ADAT3 ADNP AHDC1 AKT3 ALKBH8 ALPK3 ALX1 ANKRD11 AP1B1 ARCN1 ARID1A ARID1B ARID2 ARL3 ARMC5 ARX ASPH ASXL2 ASXL3 ATN1 ATP1A2 ATP6V1B2 BCL11A BGN BLTP1 BMP2 BPTF BRAT1 BRWD3 C12orf57 CACNA1A CAMK2A CAMK2B CCDC88A CCND2 CD55 CDK10 CEP120 CEP78 CHD2 CHD3 CHD4 CHD8 CIC CLCN4 CLP1 CLPP CLTC CLTCL1 CNKSR2 CNNM2 COG4 COL27A1 COQ2 COX7B CRADD CTNND1 DCAF17 DDX59 DHX30 DNMT3A DOCK6 DYRK1A EBF3 ELMO2 ELOVL4 ENPP1 EOGT ERAL1 EZH2 FAM111B FAM149B1 FBXL4 FBXO11 FOXP2 GET3 GLI2 GMNN GMPPA GNB1 GPT2 GRIN1 GZF1 H1-4 HCN1 HERC1 HIVEP2 HNF1B HNRNPK IQSEC2 KAT6B KCNA4 KCNK9 KCNT2 KLHL24 KMT2B LAMA5 LARP7 LARS2 LRP2 LRPAP1 MAGEL2 MED12 MED13L MEF2C MEOX1 MFF MMUT MN1 MPDZ MTOR MYT1L NAA10 NAA15 NACC1 NCOR2 NDUFA6 NDUFS6 NECAP1 NGF NKX6-2 NR2F1 NR5A1 NSD1 NTRK1 OFD1 PACS1 PCDH19 PCGF2 PEPD PGAP1 PHGDH PHIP PIEZO2 PIK3CA PIK3R2 POC1A POGZ PPM1D PPP2CA PRDM12 PRDM16 PRKAR1A PRMT7 PSMD12 PUM1 PURA PUS3 RAC3 RBM10 RORA RSPRY1 RTTN RUSC2 SCAPER SCN11A SCN2A SCN9A SERAC1 SHH SIK1 SKI SLC45A1 SMAD3 SMARCA4 SMARCB1 SMARCC2 SMG9 SMS SON SOX4 SRCAP STXBP1 SUCLA2 SUCLG1 TAF1 TAF6 TBC1D24 TBCK TBX4 TGFB3 THOC2 TMEM231 TMEM94 TNIK TRIO TRIP12 TRIP4 TRMT1 TSEN15 UNC45A UNC80 UROC1 USP7 VPS13B WAC WDR26 WDR81 WWOX YY1 ZMYND11 ZNF148 ZSWIM6
Column: AJMG-185-1039-s001.xlsx-constructed_websites-17q21_KANSL1_Koolen-de_Vries_syndrome
Caption: Appendix S1: Excel file 1, List of genes with a website and adopted genes  Click here for additional data file

Paper: PMC7986414
